Paper: PMC4391824
Gene lists read by software from the paper's tables and supplementary files (Rummagene). Names were converted to human gene symbols, whatever the organism studied; row order is not kept.

Column: v1.xml-TABLE_I-Symbol
Genes (30): CCL20, ADRB2, FOXE1, CCN6, CCNB2, ANLN, ADAMTS5, KSR1, SMOC1, PLXDC1, BMP4, CTSH, EREG, CDK1, PLPPR4, PTN, ERG, MFAP4, CDC20, EDNRB, MXRA5, PLK1, RGS7, DSG2, DAPK1, PCDHB16, TRPC4, CDKN3, PDPN, PCDHGA3

Column: v1.xml-TABLE_IV-Symbol
Genes (8): CCNB2, PLK4, KIF23, CDK1, KIF11, PLK1, CDC20, PPP2R1B
